Source: Rummagene, which extracts columns of genes from supplementary tables. Genes are given as human symbols even where the study used another organism, and not in the table's order.

Genes (37): AKT1 ANG CCL2 CDH5 CLDN5 CSF2 CXCL16 CXCL8 CXCR2 EGFR F3 FLT1 GAPDH IGFBP1 IGFBP2 IGFBP3 IRS1 KDR MAP2K1 MAPK3 PECAM1 PGF PIK3CD PLCG1 PTK2 PTX3 SERPINE1 SOS1 SRC THBS1 TIE1 TIMP1 TJP1 TLR2 TLR4 TLR9 VEGFA
Column: mmc1.docx-0-Gene_1

Paper: PMC12020855
